Source: Rummagene, which extracts columns of genes from supplementary tables. Genes are given as human symbols even where the study used another organism, and not in the table's order.

Genes (809): AADAC, AARS1, AARS2, ABCA1, ABCA7, ABLIM3, ACADS, ACOT2, ACOT8, ACP5, ACSM3, ADAMTSL4, ADAP1, ADAP2, ADGRA2, ADGRB2, ADGRV1, ADM2, ADSS1, AFP, AGBL3, AGT, AGTRAP, AK1, AK5, AK7, AKNA, AKR7A3, ALDH1L2, ALG12, ALPL, ALPP, AMOT, AMT, ANGPTL4, ANKRD30A, ANKRD54, ANO1, ANO8, ANO9, ANPEP, AOAH, AOX1, APBB3, APLP1, APOA4, APOBR, APOC1, APOE, APOL6, AREG, ARG2, ARHGAP4, ARHGEF16, ARHGEF2, ARHGEF7, ARID4A, ARSA, ARSG, ART4, ASL, ASS1, ATF3, ATL1, ATP1A3, B3GALT9, B3GNT3, BAIAP3, BCAM, BCAT1, BEST1, BHLHA15, BIRC3, BIRC7, BNIP1, BNIP3L, BPGM, BRF2, BTG2, C1QTNF1, C1R, C3, C4A, C8G, C9orf72, CA14, CA5B, CA9, CACNA1G, CACNA2D4, CACNG7, CALCB, CALCOCO1, CALHM3, CAMK1, CAPN12, CAPN5, CARS1, CASZ1, CBS, CBX4, CBX7, CCDC62, CCL20, CCL26, CCN1, CCR3, CD276, CD28, CD33, CD36, CD55, CD7, CDA, CDC42EP1, CDC42EP2, CDH1, CDH24, CDKL5, CDKN1C, CDKN2B, CDKN2D, CDS1, CEBPB, CEBPD, CES5A, CFD, CHAC1, CHPF, CHRNB1, CHRNG, CHST11, CHST7, CITED4, CLDN1, CLDN6, CLDN7, CLIC3, CLMB, CLN5, COCH, COL15A1, COL28A1, COL3A1, COL6A1, COL6A3, COL9A2, COMMD6, CORO7, CPT1C, CRABP2, CRAT, CREB3L1, CREB3L3, CREB5, CREBRF, CREM, CRIP2, CRMP1, CRTC3, CRX, CRYL1, CRYM, CSPG4, CST1, CTH, CTIF, CTSV, CTU2, CXADR, CXCL16, CXCL2, CYB5D2, CYB5R2, CYP2J2, CYP2W1, DAAM1, DAPK3, DBP, DBT, DCN, DCP2, DDIT3, DDO, DDX19B, DDX28, DDX60, DENND2D, DFFB, DGAT2, DHDH, DHODH, DHTKD1, DMRTA1, DNAH17, DNAI1, DNALI1, DNASE1, DNASE2, DOC2B, DOK2, DPF1, DRP2, DTD2, DUOX2, DUSP1, DUSP28, ECE1, EFNA1, EFNA4, EGFL7, EGR1, EGR4, EHD2, EIF4EBP1, ELAC1, ENG, ENO2, ENTPD2, EPHX2, EPOR, ERFE, ETNK2, EVX1, EXOC3L4, EYA3, F11R, FA2H, FADS3, FAM110C, FBLN7, FBXO8, FBXW5, FCHO1, FGB, FGF9, FHOD1, FKBP14, FKBP8, FKBPL, FLVCR2, FOS, FOSB, FOXD2, FPGT, FSCN1, FSTL3, FURIN, FYB1, FYCO1, FZD4, GABBR1, GAL3ST4, GALNS, GALNT4, GBA3, GDPGP1, GEN1, GLB1L, GLI1, GLIS2, GNA15, GOLT1A, GOT1, GP1BA, GPD1, GPD1L, GPHRB, GPIHBP1, GPNMB, GPR176, GPR3, GPR35, GPR37L1, GPSM3, GRB7, GRIN3B, GRK5, GTF2IRD2, H1-10, H1-2, H2BC3, HADHA, HAL, HBP1, HCN2, HDAC11, HDAC5, HDC, HELZ2, HERC6, HES2, HES4, HES6, HES7, HIC1, HILPDA, HIVEP2, HIVEP3, HLA-B, HLA-E, HMCN1, HNRNPA1L2, HOXA1, HOXB6, HOXC5, HOXD1, HPX, HSD3B7, HSPB7, HSPG2, HTR1D, HTRA2, HYAL1, ICAM1, ICAM2, ICAM5, IDH2, IFI27, IFITM2, IGFBP1, IGFBP3, IGFBP4, IGSF1, IHH, IKZF5, IL10RB, IL13RA2, IL1A, IL1B, IL20RB, IL27RA, IL31RA, INO80B, IRF1, IRF2BPL, IRF5, IRS2, ISG15, ISL2, ITGA3, ITGA5, ITGAL, ITGAX, ITGB4, ITGB7, ITPKA, JDP2, JMY, JUNB, JUP, KATNB1, KCNF1, KCNH2, KCNH3, KCNK5, KCNN4, KDELR3, KDM4D, KDM5B, KDM7A, KIF21B, KLC3, KLF12, KLF9, KLHL24, KLK10, KLRC2, KRT13, KRT83, LAMA5, LAMB2, LAMB3, LAMC2, LARP6, LAT2, LBX2, LCN2, LEPR, LEPROT, LFNG, LGALS1, LGALS4, LHPP, LHX1, LIF, LIPT1, LMTK3, LOC102724428, LONP1, LOX, LRP1, LRP1B, LRRK2, LRSAM1, LSM11, LTBP4, LYPLAL1, MACROD2, MAD2L2, MAFF, MAG, MAGEC2, MAN1C1, MAP1B, MAP1LC3A, MAP2K5, MAPK13, MAPK8IP2, MARCHF2, MARCHF9, MARK4, MARS1, MAST3, MBNL2, MCUB, MED16, MED20, MEIS3, MELTF, MEX3B, MFSD2A, MICALL1, MIF, MKNK2, MLF1, MMP14, MMP15, MMP19, MMP2, MNT, MRPL12, MSR1, MTHFS, MUC3A, MVB12A, MX1, MXD1, MXD3, MXD4, MYH11, MYO18A, MYO1D, MYO1F, NAA11, NAPRT, NAPSA, NDUFA13, NDUFAF1, NDUFS7, NEURL1B, NFE2L3, NFKB2, NFKBIZ, NGEF, NHERF4, NIPSNAP1, NLRC3, NLRP1, NOS3, NOXA1, NPC1L1, NR1D1, NR1I2, NR4A1, NR4A2, NRG4, NRIP2, NTSR1, NUAK1, NUAK2, NUBP2, NUBPL, NUPR1, NXN, OASL, OAZ3, OLFML2A, OR10G4, OR2A7, ORAI3, OTOG, OTUB2, P2RX4, P2RX6, P3H2, PAK1, PANX2, PARP10, PBXIP1, PCDH1, PCDH9, PCDHB16, PCDHGA11, PCDHGB2, PCDHGB7, PCGF6, PCK1, PCK2, PCYOX1L, PDE2A, PDE6B, PDGFA, PDGFB, PDGFC, PDK2, PDK3, PDK4, PER1, PGF, PGR, PHGDH, PIGR, PIK3IP1, PIK3R6, PIM1, PIR, PITPNC1, PKD2L1, PKN1, PLA1A, PLA2G2D, PLA2G4C, PLAAT2, PLAAT4, PLAG1, PLAU, PLCD1, PLD3, PLD4, PLEKHG5, PLEKHG6, PLPP3, PLPPR1, PLXNB2, PNPLA2, PNPLA6, POLG2, POLH, POLRMT, PORCN, PPL, PPM1M, PPP1R13L, PPP1R15A, PPP1R3E, PPP2R5B, PPT2, PRAME, PRDM16, PRDM8, PREX1, PREX2, PRKCH, PRPH, PSAT1, PSD, PSMB9, PTGDS, PTGES, PTGS2, PTK2B, PTPN7, PTPRE, PTPRF, PTPRH, PUS10, PUS3, PXYLP1, PYGB, PYGL, RAB11FIP4, RAB11FIP5, RAB24, RAB26, RAB36, RAB3D, RAB42, RAB8B, RAC2, RALGPS2, RAPGEF4, RARRES2, RASAL1, RASGEF1A, RASGRP2, RBCK1, RBP1, RCOR2, RELB, RELN, RGN, RGS1, RGS3, RGS9, RHBDF1, RHOD, RHOF, RICTOR, RILPL2, RIMS3, RINL, RNASEL, RNF166, RNF208, RPS6KA1, RRAD, RRAS, RTKN, RTN4RL2, S100A13, S100P, SARS1, SAT1, SAT2, SCG2, SCN11A, SCN1B, SDCBP2, SERINC2, SERPINA5, SERPINB4, SERPINB8, SERPINE1, SERPINF1, SGPL1, SH3BGR, SHANK1, SHC2, SHPK, SHROOM4, SIDT2, SIGLEC9, SIPA1, SIX4, SLC12A3, SLC12A4, SLC13A5, SLC15A2, SLC16A13, SLC16A7, SLC16A9, SLC1A4, SLC24A3, SLC25A23, SLC28A1, SLC29A2, SLC2A12, SLC2A3, SLC2A5, SLC30A8, SLC37A2, SLC39A4, SLC39A5, SLC50A1, SLC51B, SLC66A1, SLC6A9, SLC8A2, SLIT1, SMARCD3, SNAI1, SNED1, SNX30, SOCS1, SOCS3, SOHLH2, SORBS1, SORCS2, SOST, SPAG4, SPARC, SPHK1, SPINK1, SPINT1, SPINT2, SPNS2, SPON2, SRCIN1, STRADA, STYXL1, SULF2, SULT1A1, SUN3, SUSD2, SV2A, SYN3, SYNE3, SYNPO, SYT11, SYT12, SYT7, SYTL1, TAF5, TAP1, TAS2R30, TAS2R43, TBC1D10A, TBC1D17, TBC1D2, TBPL2, TBX6, TCEA2, TCEA3, TCFL5, TCN1, TESC, TET1, TGFB1, TGFBR3, TGIF2, TGM2, THBS3, THNSL1, TIMP4, TINAGL1, TM7SF2, TMC8, TMEM40, TMPRSS9, TNFAIP3, TNFRSF1B, TNFRSF25, TNFRSF9, TNFSF10, TNFSF11, TNFSF9, TNIP1, TNNT1, TNXB, TOX2, TP63, TPGS1, TPST2, TRABD2A, TRADD, TREX2, TRIB3, TRPM8, TSPAN10, TSPAN4, TTBK2, TTLL11, TUBB4A, TWF2, TXNDC5, TXNIP, TYMP, UBA7, UFSP2, UGT3A2, ULBP1, ULBP2, ULK1, UNC13A, UPB1, UPP1, USH1G, USP20, VASN, VAT1, VCAM1, VDR, WDR35, WNT11, WNT9A, WNT9B, XAF1, XCL1, ZBTB6, ZC3H12A, ZC3H12D, ZDHHC18, ZDHHC23, ZFP69B, ZFP92, ZFYVE19, ZG16B, ZMYND10, ZNF134, ZNF136, ZNF155, ZNF174, ZNF181, ZNF205, ZNF214, ZNF276, ZNF283, ZNF341, ZNF382, ZNF395, ZNF416, ZNF438, ZNF45, ZNF512, ZNF517, ZNF577, ZNF581, ZNF596, ZNF624, ZNF688, ZNF699, ZNF737, ZNF761, ZNF771, ZNF790, ZNF852, ZRANB1, ZSCAN21
Column: 13045_2019_841_MOESM4_ESM.xlsx-Sheet1-gene
Caption: Additional file 4. Exel file. The original data of mir-612-targeted genes available via RNA immunoprecipitation which up- or down-regulated significantly

Paper: PMC7006096
